Paper: PMC12258580
Gene lists read by software from the paper's tables and supplementary files (Rummagene). Names were converted to human gene symbols, whatever the organism studied; row order is not kept.

Column: ppat.1013338.s001.xlsx-SAINT_output-GENE
Genes (2307): AAGAB, AAK1, AARS1, AASDHPPT, ABCB7, ABCC1, ABCC2, ABCC3, ABCD3, ABCE1, ABCF1, ABCF2, ABHD14B, ABI1, ABLIM1, ABR, ABRAXAS2, ACACA, ACACB, ACADVL, ACAT1, ACIN1, ACLY, ACOT1, ACOT7, ACOT9, ACP1, ACSL3, ACTC1, ACTG1, ACTN1, ACTN4, ACTR1A, ACTR2, ACTR3, ADAR, ADD1, ADD3, ADNP, ADRM1, AFDN, AFF4, AFG3L2, AFTPH, AGFG1, AGFG2, AGK, AGO2, AGO3, AGPAT5, AGPS, AGR2, AHCTF1, AHCY, AHCYL1, AHNAK, AHNAK2, AHR, AHSA1, AIFM1, AIFM2, AIMP1, AIMP2, AKAP1, AKAP13, AKAP17A, AKAP8, AKR1B1, AKR1B10, AKR1C2, AKR1C3, ALDH18A1, ALDH1A1, ALDH1B1, ALDH2, ALDH3A1, ALDH3A2, ALDOA, ALG10, ALG5, ALG8, ALKBH5, ALMS1, ALYREF, ANKFY1, ANKHD1, ANKRD28, ANP32B, ANXA1, ANXA11, ANXA2, ANXA3, ANXA4, ANXA5, ANXA6, ANXA7, AP1G1, AP1M1, AP2A1, AP2A2, AP2B1, AP2M1, AP2S1, AP3B1, AP3D1, AP3M1, AP3S1, AP4E1, AP4S1, APBB1, APC, APEH, APEX1, API5, APMAP, APOB, APOBEC3C, APRT, AR, ARCN1, ARF3, ARF4, ARF5, ARF6, ARFGAP1, ARFGAP2, ARFIP2, ARG1, ARGLU1, ARHGAP1, ARHGAP12, ARHGAP29, ARHGAP35, ARHGDIA, ARHGEF1, ARL1, ARL2, ARL6IP1, ARL6IP4, ARL6IP5, ARL8A, ARPC1B, ARPC2, ARPC3, ARPC4, ARPC5, ARPIN, ARPP19, ARRB1, ASAP1, ASCC2, ASCC3, ASH1L, ASNS, ASPH, ASPSCR1, ATAD3A, ATIC, ATL2, ATL3, ATP1A1, ATP2A2, ATP2B1, ATP5F1A, ATP5F1B, ATP5F1C, ATP5F1E, ATP5IF1, ATP5ME, ATP5MF, ATP5MG, ATP5MK, ATP5PB, ATP5PD, ATP5PO, ATP6V1A, ATP6V1G1, ATP9A, ATRX, ATXN10, ATXN2, ATXN2L, AUP1, AURKA, AURKAIP1, AURKB, AUTS2, AVEN, AZGP1, B2M, B3GAT3, BABAM2, BAG2, BAG3, BAIAP2, BAIAP2L1, BANF1, BASP1, BAX, BAZ1B, BCAP31, BCAR1, BCAR3, BCAS2, BCAS3, BCCIP, BCL9L, BCLAF1, BICC1, BIRC6, BLMH, BLTP3A, BLVRA, BLVRB, BMP2K, BMS1, BOD1L1, BOP1, BRCC3, BRD3, BRD4, BRI3BP, BRIX1, BTF3, BUB1B, BUB3, BUD23, BUD31, BYSL, C19orf33, C1QBP, C1orf116, C1orf35, CA12, CACYBP, CAD, CALD1, CALM1, CALML5, CAND1, CANX, CAP1, CAPN1, CAPN2, CAPNS1, CAPRIN1, CAPZA1, CAPZA2, CAPZB, CARHSP1, CARMIL1, CARS1, CASC3, CASP14, CAST, CAT, CAV1, CAV2, CAVIN1, CAVIN2, CBR1, CBX3, CBX5, CBX8, CC2D1A, CC2D1B, CCAR1, CCAR2, CCDC102A, CCDC124, CCDC137, CCDC43, CCDC47, CCDC59, CCDC6, CCDC9, CCNB1, CCNL1, CCNT1, CCT2, CCT3, CCT4, CCT5, CCT6A, CCT7, CCT8, CD2AP, CD44, CDC23, CDC27, CDC37, CDC42, CDC42BPB, CDC5L, CDC73, CDCA5, CDH1, CDIPT, CDK1, CDK11B, CDK12, CDK2, CDKN2AIP, CDS2, CDSN, CDV3, CEBPZ, CELF1, CEMIP2, CENPV, CEP170, CEP85, CERS2, CETN2, CFAP20, CFDP1, CFL1, CGGBP1, CHAMP1, CHD4, CHERP, CHID1, CHMP1A, CHMP1B, CHMP2A, CHMP2B, CHMP3, CHMP4A, CHMP4B, CHMP5, CHORDC1, CHTF8, CHTOP, CIAPIN1, CIRBP, CISD2, CIT, CIZ1, CKAP4, CKAP5, CLCN5, CLIC1, CLINT1, CLIP2, CLMN, CLPTM1, CLPX, CLTA, CLTC, CLU, CMAS, CMPK1, CMSS1, CNDP2, CNIH4, CNN2, CNN3, CNOT1, CNOT12, CNOT3, CNP, COASY, COG1, COIL, COPA, COPB1, COPE, COPG1, COPS3, COPZ1, COQ6, CORO1B, CORO1C, CORO7, COTL1, COX17, COX4I1, COX6C, COXFA4, CPEB4, CPLX2, CPNE1, CPNE3, CPNE8, CPS1, CPSF1, CPSF3, CPSF4, CPSF6, CPSF7, CPT1A, CRAT, CREB1, CREBRF, CRIP1, CRIP2, CRIPT, CRYBG3, CRYZ, CS, CSDE1, CSE1L, CSK, CSNK1A1, CSNK1D, CSNK2A1, CSNK2A2, CSRP1, CSRP2, CSTA, CSTB, CSTF3, CTBP2, CTNNA1, CTNNA2, CTNND1, CTPS1, CTSB, CTSD, CTTN, CUL4A, CUL4B, CUTC, CWC15, CWC25, CWC27, CWF19L1, CYB5B, CYB5R3, CYBA, CYCS, CYFIP1, CYLD, CYP2S1, CYP4F2, DAB2, DAD1, DAP3, DARS1, DARS2, DAZAP1, DBNL, DBT, DCD, DCDC2, DCLRE1A, DCTN1, DCTN5, DDB1, DDOST, DDTL, DDX1, DDX10, DDX17, DDX18, DDX19A, DDX19B, DDX20, DDX21, DDX23, DDX24, DDX27, DDX31, DDX39A, DDX39B, DDX3X, DDX3Y, DDX41, DDX42, DDX46, DDX47, DDX5, DDX50, DDX52, DDX54, DDX55, DDX56, DDX6, DECR1, DEK, DENND1A, DENND4C, DENR, DERL1, DERL2, DHCR7, DHFR, DHRS7, DHRS7B, DHX15, DHX29, DHX30, DHX36, DHX37, DHX38, DHX40, DHX57, DHX8, DHX9, DIAPH1, DIDO1, DIMT1, DIP2B, DKC1, DLAT, DLD, DLST, DMAP1, DMTN, DNAAF5, DNAJA1, DNAJA2, DNAJA3, DNAJB1, DNAJB11, DNAJB6, DNAJC13, DNAJC19, DNAJC2, DNAJC7, DNAJC8, DNAJC9, DNM1, DNM1L, DNM2, DNMT1, DNTTIP2, DOCK5, DOCK6, DOCK7, DPM1, DPY30, DPYSL2, DRG1, DRG2, DSC1, DSG1, DSG2, DSP, DSTN, DTD1, DTX2, DUT, DVL2, DYM, DYNC1H1, DYNC1LI1, DYNLL1, DYNLT1, EARS2, EBNA1BP2, EBP, ECM1, ECT2, EDC3, EDF1, EEF1A1, EEF1A2, EEF1B2, EEF1D, EEF1E1, EEF1G, EEF2, EFHD2, EFL1, EFTUD2, EGFR, EGLN1, EHBP1, EHD1, EHD2, EID3, EIF1, EIF1AY, EIF2A, EIF2AK2, EIF2B4, EIF2D, EIF2S1, EIF2S2, EIF2S3, EIF3A, EIF3B, EIF3CL, EIF3D, EIF3E, EIF3F, EIF3G, EIF3H, EIF3I, EIF3J, EIF3L, EIF3M, EIF4A1, EIF4A3, EIF4B, EIF4E1B, EIF4E2, EIF4G1, EIF4G2, EIF4H, EIF5, EIF5A, EIF5B, EIF6, ELAC2, ELAVL1, ELOA, ELOVL1, ELOVL5, EMC1, EMC4, EMD, EMG1, EML4, EMSY, ENO1, ENSA, EPB41L1, EPB41L2, EPB41L5, EPHX1, EPN1, EPN2, EPRS1, EPS15, EPS15L1, EPS8L2, ERAP1, ERBIN, ERCC6L, ERGIC1, ERGIC2, ERH, ERLIN1, ERLIN2, ERP29, ESF1, ESYT1, ESYT2, ETF1, ETFA, ETFB, EWSR1, EXOC4, EXOSC10, EXOSC6, EXOSC8, EXOSC9, EZR, FABP5, FADS2, FAF2, FAM107B, FAM117B, FAM120A, FAM133B, FAM168A, FAM168B, FAM3C, FAM50A, FANCI, FAR1, FARSA, FARSB, FASN, FASTKD2, FASTKD4, FAU, FBL, FCHO2, FDPS, FDXR, FEN1, FERMT1, FERMT2, FGF2, FH, FIP1L1, FKBP11, FKBP3, FKBP4, FLG, FLG2, FLII, FLNA, FLNB, FLOT1, FLOT2, FMNL3, FMR1, FNBP1L, FOCAD, FOSL2, FOXK1, FOXRED1, FRG1, FSCN1, FTSJ3, FUBP1, FUS, FXR1, FXR2, G3BP1, G3BP2, G6PD, GADD45GIP1, GAK, GALK1, GALNT1, GANAB, GAPDH, GAR1, GART, GATAD1, GATAD2A, GBA3, GBF1, GCLM, GCN1, GDI2, GEMIN4, GEMIN5, GFM1, GFPT1, GIGYF2, GLRX3, GLYR1, GMDS, GMPS, GNAS, GNB1, GNB2, GNG12, GNL2, GNL3, GNL3L, GOLGA3, GOLGA4, GOLT1B, GPAA1, GPATCH1, GPATCH2, GPATCH4, GPC1, GPD2, GPI, GPKOW, GRAMD1A, GRSF1, GRWD1, GSDMA, GSK3A, GSK3B, GSPT1, GSPT2, GSTK1, GSTP1, GTF2A1, GTF2A2, GTF2E2, GTF2F1, GTF2H4, GTF2I, GTPBP4, GULP1, H1-0, H1-10, H1-2, H1-3, H1-4, H1-5, H2AC20, H2AC21, H2AX, H2AZ1, H2BC12, H3-7, HACD2, HACD3, HACL2, HADH, HADHA, HADHB, HAL, HARS1, HCFC1, HDAC1, HDAC2, HDGF, HDGFL3, HDLBP, HEATR1, HEATR5B, HELLS, HEXIM1, HGD, HINT1, HKDC1, HLTF, HM13, HMCES, HMGA1, HMGA2, HMGB1, HMGB2, HMGB3, HMGN1, HMGN2, HMGN3, HMOX1, HNRNPA0, HNRNPA1, HNRNPA2B1, HNRNPA3, HNRNPAB, HNRNPC, HNRNPD, HNRNPDL, HNRNPF, HNRNPH1, HNRNPH2, HNRNPH3, HNRNPK, HNRNPL, HNRNPM, HNRNPR, HNRNPU, HNRNPUL1, HNRNPUL2, HP1BP3, HPS5, HRNR, HS1BP3, HSD17B10, HSD17B11, HSD17B12, HSD17B4, HSD17B7, HSDL2, HSP90AA1, HSP90AB1, HSP90B1, HSPA1A, HSPA2, HSPA4, HSPA5, HSPA8, HSPA9, HSPB1, HSPD1, HSPE1, HSPH1, HUWE1, IARS1, IARS2, IDH1, IDH2, IDH3A, IDH3B, IDI1, IFT20, IGF2BP1, IGF2BP3, IGF2R, IK, IKBIP, ILF2, ILF3, ILK, ILKAP, IMMT, IMP4, IMPA2, IMPDH2, INCENP, INF2, INO80C, INPPL1, INTS11, INTS12, IPO11, IPO4, IPO5, IPO7, IPO9, IQGAP1, IQGAP3, IRS2, ISOC2, IST1, ITGA3, ITGB1, ITGB4, ITGB5, ITPA, ITPK1, ITPR3, ITSN1, ITSN2, IWS1, JCHAIN, JPT1, JPT2, JUP, KANK1, KARS1, KCMF1, KDELR1, KDELR2, KDM3B, KHDRBS1, KHSRP, KIAA1143, KIAA1191, KIAA1217, KIDINS220, KIF11, KIF1C, KIF23, KIF2A, KIF4A, KIF5B, KIFBP, KIFC3, KIN, KLC1, KLHDC4, KMT2A, KNOP1, KNSTRN, KPNA2, KPNA3, KPNA4, KPNA5, KPNB1, KPRP, KRAS, KRI1, KRR1, KRT1, KRT10, KRT13, KRT14, KRT16, KRT17, KRT18, KRT19, KRT2, KRT4, KRT5, KRT6A, KRT6B, KRT7, KRT77, KRT78, KRT8, KRT80, KRT86, KRT9, KRTCAP2, KTN1, KYNU, LACTB, LARP1, LARP4, LARP4B, LARP6, LARP7, LARS1, LASP1, LBR, LDHA, LDHB, LENG1, LGALS1, LIG3, LIMCH1, LIMD1, LIMS1, LLPH, LMAN2, LMCD1, LMNA, LMNB1, LMNB2, LMO7, LNPEP, LOC102724594, LONP1, LPGAT1, LPP, LRBA, LRPPRC, LRRC47, LRRC59, LRRFIP1, LRRFIP2, LSG1, LSM12, LSM14A, LSM14B, LSM4, LSR, LTF, LTN1, LTV1, LUC7L, LUC7L2, LUC7L3, LUZP1, LYAR, LYPLA2, LYPLAL1, LYZ, MACF1, MACO1, MACROH2A1, MACROH2A2, MAD1L1, MAFK, MAGED1, MAGED2, MAGOHB, MAGT1, MAIP1, MAK16, MALL, MANBAL, MANF, MAP1B, MAP2K2, MAP2K3, MAP3K20, MAP4, MAP4K4, MAP7, MAP7D1, MAP7D3, MAPKAP1, MAPRE1, MAPRE2, MARCKS, MARCKSL1, MATR3, MAVS, MB21D2, MBD3, MBNL1, MBOAT7, MCCC1, MCM2, MCM3, MCM4, MCM5, MCM6, MCM7, MCTS1, MCU, MDH2, MED1, MED19, MED23, MEF2D, MEGF6, MEIOC, MEN1, MESD, METAP1, METAP2, METTL15, MFN1, MFN2, MGST1, MGST3, MICOS13, MID1, MIF, MINK1, MISP, MKI67, MLEC, MLF2, MLKL, MLLT11, MLPH, MMS19, MOCS2, MOGS, MON2, MORF4L1, MORF4L2, MPDU1, MPG, MPHOSPH8, MPRIP, MPST, MRE11, MRPL1, MRPL14, MRPL16, MRPL19, MRPL21, MRPL32, MRPL33, MRPL34, MRPL39, MRPL4, MRPL40, MRPL41, MRPL44, MRPL46, MRPL47, MRPL48, MRPL49, MRPL54, MRPL55, MRPS11, MRPS14, MRPS15, MRPS18A, MRPS2, MRPS21, MRPS22, MRPS31, MRPS33, MRPS34, MRPS35, MRPS5, MRPS9, MRRF, MRTFB, MRTO4, MSH2, MSH3, MSH6, MSMO1, MSN, MT-ATP6, MT-ATP8, MT-CO2, MT-CO3, MT-ND1, MT-ND2, MT-ND4, MTA1, MTCH1, MTCH2, MTDH, MTHFD1, MTREX, MTUS1, MUC5B, MVB12A, MVP, MYADM, MYBBP1A, MYH10, MYH14, MYH9, MYL12B, MYL6, MYLK, MYO15B, MYO18A, MYO1B, MYO1C, MYO1D, MYO1E, MYO6, MYOF, NAA16, NAA40, NAA50, NACA, NAF1, NAMPT, NANP, NAP1L1, NAP1L4, NARS1, NARS2, NAT10, NBAS, NCAPD2, NCAPG, NCAPG2, NCAPH, NCBP3, NCCRP1, NCEH1, NCKAP1, NCOA3, NCOA5, NCOA7, NCOR2, NDC80, NDUFA10, NDUFA12, NDUFA13, NDUFA5, NDUFA6, NDUFA7, NDUFA8, NDUFA9, NDUFB1, NDUFB4, NDUFS1, NDUFS3, NDUFS4, NDUFS5, NDUFS6, NDUFS7, NDUFS8, NDUFV1, NDUFV2, NECAP2, NECTIN2, NEDD8, NELFA, NELFE, NEMF, NEO1, NF2, NFATC2IP, NGDN, NHERF1, NHERF2, NHP2, NHSL1, NIBAN2, NIFK, NIP7, NKAP, NKRF, NLRP2, NME2, NMT1, NMT2, NOB1, NOC2L, NOC3L, NOL10, NOL6, NOL7, NOLC1, NOM1, NONO, NOP14, NOP16, NOP2, NOP53, NOP56, NOP58, NOSIP, NOSTRIN, NPEPPS, NPM1, NPM3, NQO1, NR0B1, NR3C1, NRBF2, NRGN, NSA2, NSDHL, NSMCE3, NSRP1, NSUN2, NSUN5, NT5DC2, NTPCR, NTRK3, NUBP2, NUCKS1, NUCLEOLIN, NUDC, NUDCD2, NUDT19, NUDT21, NUDT5, NUFIP2, NUMA1, NUMB, NUMBL, NUP107, NUP133, NUP153, NUP160, NUP188, NUP205, NUP214, NUP42, NUP50, NUP62, NUP85, NUP88, NUP93, NUP98, NUSAP1, NXF1, OAT, OCIAD1, OCIAD2, OCRL, OLA1, ORC5, ORMDL2, OSBPL3, OSBPL8, P4HB, PA2G4, PABPC1, PABPC4, PABPN1, PACS1, PACSIN2, PAF1, PAFAH1B1, PAFAH1B2, PAFAH1B3, PAICS, PAK2, PAK4, PALLD, PALS1, PAM16, PAPSS1, PARD3, PARK7, PARP1, PARP4, PARVA, PATJ, PATL1, PAWR, PBXIP1, PC, PCBP1, PCBP2, PCF11, PCID2, PCLAF, PCMT1, PCNA, PCNP, PDAP1, PDCD11, PDCD2L, PDCD5, PDCD6, PDCD6IP, PDGFRB, PDHA1, PDHB, PDIA3, PDIA4, PDIA6, PDLIM1, PDLIM5, PDLIM7, PDS5A, PDS5B, PEG10, PES1, PFDN2, PFKFB3, PFKL, PFKM, PFKP, PFN1, PFN2, PGAM5, PGD, PGK1, PGRMC1, PGRMC2, PHB1, PHB2, PHF5A, PHF6, PHGDH, PHKA1, PHKB, PI4KA, PICALM, PIGK, PIGR, PIGU, PIK3C2A, PIN4, PIP, PIP4K2C, PIR, PKM, PKP2, PKP3, PKP4, PLA2G4A, PLEC, PLEKHA6, PLIN3, PLK1, PLOD1, PLP2, PLPBP, PLS3, PMS1, PNN, PNO1, PNP, PNPLA6, PNPT1, POF1B, POGLUT1, POGZ, POLA1, POLD1, POLD3, POLDIP3, POLR1E, POLR1F, POLR1G, POLR2A, POLR2B, POLR2H, POLRMT, POM121C, PON2, POP1, POP4, POR, POTEI, PPA1, PPFIBP1, PPHLN1, PPIA, PPIB, PPIF, PPIG, PPIL1, PPIL2, PPIL3, PPIL4, PPM1D, PPM1G, PPME1, PPP1CA, PPP1CB, PPP1CC, PPP1R10, PPP1R12A, PPP1R12C, PPP1R14A, PPP1R2, PPP1R8, PPP1R9A, PPP2R1A, PPP2R2A, PPP2R5C, PPP2R5D, PPP3CA, PPP6R3, PQBP1, PRAG1, PRDX1, PRDX2, PRDX3, PRDX5, PRDX6, PREB, PRKACA, PRKACB, PRKAG1, PRKCB, PRKCI, PRKDC, PRMT1, PRMT3, PRMT5, PRNP, PRORP, PRP4K, PRPF19, PRPF31, PRPF38A, PRPF38B, PRPF40A, PRPF6, PRPF8, PRPS1, PRPSAP1, PRRC2A, PRRC2B, PRRC2C, PRSS1, PRXL2A, PSIP1, PSMA2, PSMA4, PSMB5, PSMC1, PSMC2, PSMC3, PSMC4, PSMC5, PSMC6, PSMD1, PSMD11, PSMD12, PSMD13, PSMD14, PSMD2, PSMD3, PSMD4, PSMD5, PSMD6, PSMD7, PSMD8, PSME1, PSME2, PSME3, PSME3IP1, PSPC1, PTBP1, PTBP3, PTDSS1, PTGES3, PTGR1, PTMA, PTPMT1, PTPN11, PTPN12, PTPN6, PTPRJ, PTRH2, PUF60, PUM3, PXN, PYCR1, PYCR2, PYGB, PYGL, PYM1, RAB10, RAB11A, RAB11FIP1, RAB13, RAB14, RAB1A, RAB1B, RAB27B, RAB2A, RAB32, RAB34, RAB3B, RAB5A, RAB5B, RAB5C, RAB6A, RAB7A, RAB8A, RABL6, RAC1, RACGAP1, RACK1, RAD18, RAD21, RAD50, RAE1, RALBP1, RALY, RAN, RANBP1, RANBP2, RANBP3, RANGAP1, RAP1B, RAPH1, RARS1, RARS2, RB1, RBBP6, RBM10, RBM14, RBM15, RBM17, RBM25, RBM26, RBM27, RBM28, RBM3, RBM33, RBM34, RBM39, RBM4, RBM42, RBM7, RBM8A, RBMS2, RBMX, RBMX2, RC3H1, RCC1, RCC2, RDH11, RDX, RECQL, REEP4, REPS1, RER1, RERE, RFC1, RHBDD2, RHEB, RHOA, RHOG, RIF1, RIOK2, RIOX1, RIPK1, RMP64, RNF113A, RNF170, RNF213, RNF40, RNH1, RNMT, RNPC3, RNPS1, RO60, ROCK1, ROCK2, RP9, RPA1, RPAP3, RPF2, RPL10, RPL10A, RPL11, RPL12, RPL13, RPL13A, RPL14, RPL15, RPL17, RPL18, RPL18A, RPL19, RPL21, RPL22, RPL22L1, RPL23, RPL23A, RPL24, RPL26, RPL27, RPL27A, RPL28, RPL29, RPL3, RPL30, RPL31, RPL32, RPL34, RPL35, RPL35A, RPL36, RPL36AL, RPL37, RPL37A, RPL38, RPL39, RPL4, RPL5, RPL6, RPL7, RPL7A, RPL7L1, RPL8, RPLP0, RPLP1, RPLP2, RPN1, RPN2, RPP25L, RPP30, RPP38, RPRD2, RPS10, RPS11, RPS12, RPS13, RPS14, RPS15, RPS15A, RPS16, RPS17, RPS18, RPS19, RPS19BP1, RPS2, RPS20, RPS21, RPS23, RPS24, RPS25, RPS26, RPS27, RPS27A, RPS27L, RPS28, RPS29, RPS3, RPS3A, RPS4X, RPS5, RPS6, RPS6KA3, RPS7, RPS8, RPS9, RPSA, RPTOR, RRBP1, RRM1, RRM2, RRP1, RRP12, RRP1B, RRP7A, RRP8, RRP9, RRS1, RSL1D1, RSRC1, RSRC2, RSU1, RTCB, RTF2, RTN4, RUVBL1, RUVBL2, S100A10, S100A11, S100A16, S100A4, S100A6, SACK1G, SACK1H, SAFB, SAFB2, SAP130, SAP18, SAP30BP, SAR1A, SARNP, SART1, SART3, SBNO1, SBSN, SCAF11, SCAF4, SCAMP1, SCAMP3, SCD, SCEL, SCP2, SCRIB, SCYL2, SDC1, SDCBP, SDHA, SEC11A, SEC13, SEC16A, SEC22B, SEC23A, SEC23B, SEC23IP, SEC24A, SEC24B, SEC24C, SEC31A, SEC61A1, SEC61B, SEC61G, SEC62, SEH1L, SELENOI, SENP3, SERBP1, SERF2, SERPINB1, SERPINB12, SERPINH1, SET, SETD3, SF1, SF3A1, SF3A2, SF3A3, SF3B1, SF3B2, SF3B3, SF3B4, SF3B6, SFPQ, SFSWAP, SFXN1, SFXN3, SGF29, SGPL1, SH2D4A, SH3BP4, SH3D19, SH3KBP1, SH3PXD2B, SHANK2, SHC1, SHMT2, SHOC2, SHROOM3, SHTN1, SIPA1L3, SKIC2, SKIC3, SLAIN2, SLC12A2, SLC16A1, SLC16A3, SLC1A5, SLC25A1, SLC25A10, SLC25A11, SLC25A12, SLC25A13, SLC25A15, SLC25A17, SLC25A24, SLC25A3, SLC25A32, SLC25A35, SLC25A4, SLC25A5, SLC25A6, SLC27A2, SLC2A1, SLC30A1, SLC33A2, SLC35E1, SLC35F6, SLC39A7, SLC3A2, SLC4A1AP, SLC4A7, SLC67A1, SLC75A1, SLC7A11, SLC7A5, SLIRP, SLK, SLTM, SLU7, SLX9, SMAD3, SMAP1, SMAP2, SMARCA1, SMARCA2, SMARCA5, SMARCC1, SMARCC2, SMARCD2, SMC1A, SMC2, SMC3, SMC4, SMCHD1, SMG7, SMG9, SMNDC1, SMPD4, SND1, SNRNP200, SNRNP27, SNRNP40, SNRNP70, SNRPA, SNRPA1, SNRPB, SNRPB2, SNRPC, SNRPD1, SNRPD2, SNRPD3, SNRPE, SNRPF, SNTB2, SNU13, SNW1, SNX1, SNX12, SNX17, SNX9, SOAT1, SON, SPAG5, SPAG7, SPAG9, SPAST, SPATA2, SPATA7, SPATS2, SPATS2L, SPECC1, SPIN1, SPNS1, SPR, SPTAN1, SPTBN1, SPTLC1, SPTY2D1, SQLE, SQOR, SQSTM1, SRBD1, SRC, SREK1, SREK1IP1, SRFBP1, SRGAP1, SRP14, SRP19, SRP54, SRP68, SRP72, SRP9, SRPRA, SRPRB, SRRM1, SRRM2, SRRT, SRSF1, SRSF10, SRSF11, SRSF2, SRSF3, SRSF4, SRSF5, SRSF6, SRSF7, SRSF9, SSB, SSBP1, SSR3, SSR4, SSRP1, ST13, ST8SIA5, STAG2, STAT1, STAT3, STATH, STAU1, STAU2, STIM1, STIP1, STK3, STMN1, STOM, STOML2, STRAP, STT3A, STT3B, SUB1, SUCLG1, SUGP2, SULT1A3, SUMO1, SUMO2, SUPT16H, SUPT4H1, SURF4, SURF6, SVIL, SWAP70, SYAP1, SYMPK, SYNCRIP, SYNGR2, SYNJ1, SYNJ2, SYNM, SYNPO, SYNPO2, SYNRG, SYPL1, SYTL4, TACC2, TACO1, TAF15, TAF2, TAF4, TAF9B, TAGAP, TAGLN, TAGLN2, TALDO1, TANC1, TANK, TAOK3, TARDBP, TARS1, TBC1D10B, TBC1D5, TBCB, TBCE, TBL2, TCEA1, TCERG1, TCF12, TCOF1, TCP1, TDP2, TECR, TES, TEX10, TEX264, TFAM, TFB2M, TFG, TFIP11, TFRC, TGFBI, TGM1, TGM2, TGM3, TGOLN2, THADA, THOC2, THOC3, THRAP3, THYN1, TIAL1, TIMM23, TIMM44, TIMM50, TIPRL, TJP1, TK1, TKFC, TKT, TLCD1, TLN1, TLN2, TM9SF3, TMA16, TMA7, TMCO1, TMED10, TMED9, TMEM11, TMEM126A, TMEM14C, TMEM165, TMEM214, TMEM256, TMEM263, TMEM33, TMEM41B, TMEM63A, TMEM70, TMEM97, TMF1, TMOD3, TMPO, TMSB10, TMSB4X, TMT1B, TMTC3, TMX1, TMX2, TNFAIP2, TNPO1, TNPO3, TNRC6A, TNRC6B, TNS3, TOLLIP, TOM1L1, TOMM22, TOMM40, TOMM5, TOMM6, TOMM7, TOP1, TOP2A, TOP2B, TOP3A, TOR1AIP1, TOX4, TPI1, TPM4, TPPP, TPPP3, TPR, TPT1, TPX2, TRA2A, TRA2B, TRAM1, TRAP1, TRIM25, TRIM56, TRIP10, TRIP12, TRIP13, TRIP6, TRMT1, TRMT10C, TRMT112, TRMT6, TRMT61A, TRNT1, TRPT1, TSEN34, TSG101, TSLIG3A, TSLIG3B, TSPAN3, TSPO, TSR1, TST, TSTD2, TTI1, TTK, TUBA1A, TUBA1B, TUBA4A, TUBB, TUBB2A, TUBB3, TUBB4B, TUBB6, TUBG1, TUBGCP2, TUFM, TUSC3, TWF1, TWF2, TXLNA, TXN, TXNDC9, TXNRD1, U2AF2, U2SURP, UACA, UBA1, UBAC2, UBAP1, UBAP2, UBAP2L, UBE2D3, UBE2E1, UBE2I, UBE2L3, UBE2M, UBE2N, UBE2O, UBE2S, UBE3C, UBFD1, UBLCP1, UBP1, UBR4, UBTF, UBXN1, UBXN4, UCHL1, UFD1, UFL1, UGDH, UHRF1, UNG, UPF1, UPF3B, UQCR10, UQCR11, UQCRC1, UQCRC2, UQCRQ, USH1C, USO1, USP10, USP14, USP39, USP44, USP7, USP8, USP9X, UTP14A, UTP15, UTP18, UTP20, UTP3, VAMP2, VAPA, VAPB, VARS1, VASP, VCL, VCP, VDAC1, VDAC2, VDAC3, VIM, VKORC1L1, VPS13C, VPS26A, VPS29, VPS33B, VPS35, VPS37A, VPS51, VRK1, VRK2, VTN, WARS1, WASHC2A, WASL, WBP11, WBP4, WDFY1, WDHD1, WDR12, WDR33, WDR36, WDR43, WDR5, WDR74, WDR82, WIPF2, WNK1, WWTR1, XAB2, XIAP, XIRP1, XPO1, XPO5, XPOT, XRCC1, XRCC5, XRCC6, XRN1, XRN2, XTBD1, YAF2, YAP1, YARS1, YARS2, YBX1, YBX3, YIF1A, YIPF5, YLPM1, YTHDC2, YTHDF1, YTHDF2, YTHDF3, YWHAB, YWHAE, YWHAG, YWHAH, YWHAQ, YWHAZ, YY2, ZC3H11B, ZC3H13, ZC3H14, ZC3H15, ZC3H18, ZC3H4, ZC3HAV1, ZCCHC17, ZCCHC3, ZDHHC5, ZFP91, ZFR, ZFYVE16, ZG16B, ZMAT2, ZMPSTE24, ZNF148, ZNF185, ZNF207, ZNF281, ZNF326, ZNF346, ZNF512, ZNF598, ZNF609, ZNF638, ZNF687, ZNF706, ZW10, ZYX

Column: ppat.1013338.s001.xlsx-Epsin1-v5-TurboID_wsn33-GENE
Genes (34): AGFG1, AHCYL1, AP1G1, AP2A1, AP2A2, AP2B1, ARHGAP12, BMP2K, C1orf116, CLINT1, DAB2, DNAJC13, EGFR, EPN1, EPN2, EPS15, EPS15L1, ITSN1, ITSN2, MYO6, NECTIN2, NEO1, NUMB, PDCD11, PICALM, PIK3C2A, RPS5, SCRIB, SH3BP4, SLC25A10, SMAP1, SMAP2, SNX9, WDR74

Column: ppat.1013338.s001.xlsx-Epsin1-v5-TurboID_uninfected-GENE
Genes (30): AP2A1, AP2B1, ARHGAP12, CEP170, CLINT1, CYP2S1, DAB2, EGFR, EPN1, EPN2, EPS15, EPS15L1, GULP1, HSD17B4, ITSN1, ITSN2, LSM14A, MYO6, NECTIN2, NEO1, NUMB, PICALM, PIK3C2A, RNF213, SCRIB, SH3BP4, SMAP2, TGM2, TNRC6B, UBA1
